Source: Rummagene, which extracts columns of genes from supplementary tables. Genes are given as human symbols even where the study used another organism, and not in the table's order.

Genes (975): AASDH, AASS, ABCB7, ABLIM1, ABLIM3, ACP6, ACSS3, ACTN1, ACTR3B, ADAM12, ADAM22, ADAM23, ADAM32, ADAM9, ADAMTS6, ADAMTS9, ADCY1, ADCY6, ADCY8, ADD2, ADGRA3, ADK, AFF2, AGBL3, AGBL4, AGBL5, AHCTF1, AHCYL1, AHI1, AK2, AKAP12, AKAP19, ALDH1A2, ALDH1L1, ALDH3A2, ALG6, ALK, AMMECR1, AMPH, ANAPC1, ANGPTL4, ANKFN1, ANKRD6, ANKRD7, ANO6, ANTXR1, ANTXR2, AP1AR, APOL2, APOLD1, AQP4, ARHGAP39, ARHGEF26, ARHGEF3, ARID2, ARID5B, ARL6, ARMC9, ASAP3, ASNS, ASPH, ATG14, ATN1, ATP13A4, ATP1B2, ATP2B2, ATP2B4, ATP8B2, ATRNL1, B3GALNT2, B3GALT5, B4GALT5, B9D1, BAALC, BACE2, BACH2, BARD1, BCAP29, BCHE, BCKDHB, BCL2L14, BCL2L2-PABPN1, BCL6, BCL7C, BCL9, BEND7, BET1, BEX2, BEX3, BEX4, BICD1, BMPER, BMPR1A, BMPR1B, BNIP3, BNIP3L, BOC, BPHL, BRMS1L, BTG2, BTN3A1, C11orf96, C1QL1, C1S, C3orf70, CA1, CA13, CA3, CA8, CACHD1, CACNA1A, CACNA1C, CACNA2D1, CACNB2, CALCRL, CALD1, CALU, CAMK2D, CAPN5, CAPRIN2, CAPS2, CARHSP1, CASTOR2, CBX5, CC2D2A, CCDC102B, CCDC136, CCDC146, CCDC171, CCDC178, CCDC191, CCDC30, CCDC59, CCDC7, CCDC80, CCNB1IP1, CCND2, CD44, CD63, CD9, CDH11, CDH12, CDH13, CDK14, CDON, CDS2, CDYL, CECR2, CEP112, CEP126, CEP162, CERS5, CFAP36, CFAP44, CFAP54, CFAP61, CFAP69, CFAP70, CFAP92, CFDP1, CHIC2, CHL1, CHN1, CHRM3, CHST9, CIBAR1, CISD1, CKB, CLDN12, CLHC1, CLIC4, CLIP2, CLOCK, CLU, CMSS1, CNIH3, CNKSR3, CNN3, COA1, COL28A1, COL4A1, COL4A2, COL5A2, COL6A1, COMMD2, COPG2, COQ8A, CPD, CRACD, CREB5, CRISPLD1, CRMP1, CROT, CRY1, CSMD2, CSPP1, CSRNP3, CSTPP1, CTDSPL, CTNNA2, CTNND2, CUBN, CYP3A5, DAB1, DAB2IP, DACH1, DBI, DCAKD, DCBLD2, DCLK2, DCLRE1C, DCTN2, DCUN1D4, DDAH1, DDHD1, DDR1, DDR2, DDX18, DENND2A, DENND5B, DGKG, DGKI, DHX40, DIPK1C, DLG5, DMGDH, DNAAF4, DNAH11, DNAH7, DNAI4, DNAJC2, DNER, DNM1, DOCK7, DOK5, DOK6, DPP6, DPY19L1, DPY19L2, DRC2, DRC8, DTNA, DUOX1, DUSP10, DYNC1LI2, DYNC2H1, DYNC2I1, DYNC2LI1, E2F5, ECE1, ECI2, EEPD1, EFCAB11, EFCAB7, EFEMP1, EFHC1, EFL1, EGFR, EHBP1, EIF1B, EIF2AK3, ELAVL4, EML6, ENAH, ENKUR, ENO1, ENO2, ENSA, ENTREP2, EPB41L1, EPB41L4A, EPHA4, EPHA5, EPHB1, ERC2, ERGIC2, ERO1A, ESF1, ESRRG, EXOG, EXT1, EYA1, EZH2, F3, FAAH2, FADS2, FADS3, FAM162A, FAM171B, FAM181B, FAM184A, FAM184B, FAM3C, FBXL13, FBXL18, FBXL2, FBXO16, FBXO21, FBXW8, FEM1C, FERMT2, FGF12, FGF14, FGF2, FHL1, FHOD3, FIGN, FILIP1L, FKBP10, FLNA, FLNB, FLRT2, FMN2, FN1, FNDC3B, FOXG1, FOXJ3, FOXO1, FREM1, FRMD3, FRMPD3, FZD3, GABBR1, GADD45A, GADD45G, GALNT15, GALNT8, GALR1, GAP43, GAPDH, GBE1, GBP2, GEM, GFAP, GFPT1, GHR, GINS3, GLDC, GLIPR2, GLIS3, GLMN, GLS2, GLYATL2, GOLGA8B, GOLIM4, GOLM1, GPC1, GPC6, GPR137C, GPR158, GPR173, GPR75-ASB3, GREB1L, GRIK2, GRIK3, GRIK5, GRK4, GSTCD, GTF2IRD1, GTPBP10, GUCY1A2, GULP1, H3-3B, HAP1, HAS2, HEPN1, HES1, HEY1, HIF3A, HILPDA, HIVEP1, HLA-A, HLCS, HMGN3, HNF4G, HNRNPR, HOOK2, HOXD3, HRH1, HS2ST1, HS3ST1, HS6ST2, HSPA4L, HYCC1, HYDIN, IARS1, ID1, ID3, IFI16, IFT56, IFT81, IGDCC4, IGF2BP3, IGF2R, IGFBP5, IL17RD, IL33, IL7, IMMP2L, INSIG2, IPMK, IQCH, IQCK, IQGAP2, IRAK1BP1, ITGA7, ITGB3BP, ITGB8, ITM2C, ITPR1, JUN, KALRN, KANK1, KATNAL1, KCNB1, KCNH1, KCNH7, KCNH8, KCNN3, KCNQ5, KCNT2, KCTD1, KCTD13, KCTD16, KDM3A, KDM5B, KDM7A, KHDC1, KHDC4, KIAA1217, KIF21A, KIF26B, KIF3C, KIF5A, KIF5C, KIFAP3, KIRREL1, KLHDC8A, KLHL13, KLHL7, KLRC1, KLRC4-KLRK1, L3MBTL1, LAMB1, LAMB2, LAMC1, LAPTM4B, LARS2, LFNG, LHFPL4, LHFPL6, LIFR, LIMK1, LMAN2L, LMBR1, LMNA, LMO4, LNPK, LNX1, LONP1, LONRF1, LPCAT3, LRGUK, LRIG1, LRP12, LRP2BP, LRP6, LRRC23, LRRC4C, LRRC75A, LRRCC1, LRRN1, LRRN3, LSM6, LTBP1, LYRM2, LYRM4, LYST, MAGI3, MAK, MAMDC2, MAOB, MAP1B, MAP3K13, MAP3K14, MAP3K4, MAPK4, MAPK8, MAPT, MARK1, MARK3, MASP1, MCC, ME3, MEST, METTL2B, METTL6, MFHAS1, MFN1, MGAM, MINDY3, MIPOL1, MKRN2OS, MKRN3, MLF2, MLIP, MMUT, MOK, MORF4L2, MREG, MRPL19, MRTFB, MSH2, MSI2, MSRA, MT1X, MT2A, MT3, MTBP, MTERF1, MYH10, MYL6, MYL6B, MYO16, N4BP2, NAA38, NAALADL2, NAMPT, NCALD, NDUFA5, NECTIN3, NEDD9, NEGR1, NEK11, NELL2, NETO2, NEXMIF, NFIA, NFIB, NFIX, NGLY1, NIM1K, NINL, NKAIN3, NKIRAS1, NLGN1, NLGN4X, NLGN4Y, NLRC5, NME7, NMT1, NMT2, NOL4, NOS1AP, NOTCH2, NOVA1, NPAS3, NPHP1, NPSR1, NREP, NRP2, NRXN3, NTN4, NUBPL, NUDT4, NUP210L, OARD1, OCIAD1, OPTN, OR4N2, ORAI2, OSBPL6, OXNAD1, P2RY14, P4HA1, PABPC1L, PACRG, PAICS, PAK3, PAM, PAPPA2, PARD3, PARG, PARP11, PBX1, PCBP3, PCSK1N, PDE3A, PDE4D, PDE5A, PDE7B, PDIA5, PDK1, PDZRN4, PFKFB4, PFKP, PGAP1, PGBD1, PGK1, PGM1, PGM2L1, PHF14, PHF21B, PHKG1, PHTF1, PIK3CA, PIPOX, PITPNC1, PKIA, PKM, PKNOX2, PLCB4, PLCD1, PLCE1, PLCG1, PLEKHA8, PLEKHH2, PLOD2, PLSCR4, PLXNA4, PMP2, PNPLA8, POLE2, POLR1C, POM121C, PON2, POT1, PPFIA4, PPFIBP1, PPHLN1, PPM1E, PPP1CB, PPP1R42, PPP1R9A, PPP2R3A, PRCP, PRDM16, PRDM5, PRICKLE1, PRKAA2, PRKCI, PRKD1, PRKRIP1, PROS1, PRPF40B, PRRX1, PRSS23, PRSS51, PRXL2A, PSRC1, PTCH2, PTGFRN, PTK7, PTMS, PTN, PTPDC1, PTPN12, PTPN13, PTPN21, PTPRG, PTPRZ1, PURG, PUS7, PUS7L, PXYLP1, PYGB, RAD18, RAMP1, RASD1, RBBP8, RBFOX2, RBM4B, RBMS2, REC8, REEP1, REPS1, REST, RETREG1, REV3L, RFTN1, RFX2, RFX4, RGMA, RGS17, RGS7BP, RHBDL3, RHEB, RHOJ, RIMKLB, RING1, RMDN1, RNF112, RNF157, RNF19A, RNF24, ROBO2, ROR1, RORB, RPGRIP1L, RPL10A, RPL30, RPL37A, RPL41, RPP38, RPS27A, RPS4Y1, RPS6KA6, RSU1, RUNX1T1, RUVBL1, S100A6, SAMD13, SAMD4A, SAMTOR, SAT2, SATB2, SCARA3, SCN1A, SCN3A, SCN8A, SEMA3A, SEMA3C, SERP1, SERPINE2, SETBP1, SETD4, SFXN5, SGCE, SGIP1, SHC3, SHISA5, SIM2, SLC10A7, SLC16A1, SLC16A4, SLC16A7, SLC20A2, SLC25A12, SLC25A21, SLC2A3, SLC30A10, SLC35F1, SLC37A3, SLC38A2, SLC39A14, SLC3A2, SLC41A2, SLC44A5, SLC4A10, SLC4A8, SLC9B2, SLCO5A1, SMAD1, SMARCD3, SMC5, SMC6, SMIM8, SMO, SMOX, SMYD3, SNCAIP, SNRPF, SNTB1, SNTB2, SNTG1, SNX10, SNX25, SNX7, SORBS1, SORCS3, SOX11, SOX13, SOX2, SOX5, SOX9, SPAG1, SPAG16, SPARCL1, SPATA17, SPATA6, SPATS2, SPDYA, SPDYE1, SPDYE2, SPDYE3, SPDYE5, SPECC1, SPICE1, SPRED2, SPSB4, SPTBN1, SRI, SRSF12, SSBP1, ST6GAL2, ST7, STAG3, STAT1, STK3, STK33, STK38, STK40, STMP1, STUM, STXBP1, STXBP4, SUGCT, SULF1, SUMF2, SVIL, SYBU, SYCP2L, SYNE2, SYT11, TACR1, TAF7, TANC1, TASP1, TBC1D19, TBC1D32, TBC1D8, TCAF1, TCAF2, TCF7, TCF7L1, TCTN1, TCTN2, TEAD1, TEFM, TET1, TEX9, TFDP2, TFPI, TGFB2, THAP6, THBS4, THSD4, TIAM2, TIPARP, TM2D1, TMBIM6, TMEM108, TMEM132C, TMEM164, TMEM178B, TMEM196, TMEM230, TMEM255A, TMEM67, TMEM87B, TMOD1, TMSB10, TNC, TNFRSF19, TNIK, TNIP2, TNS1, TOGARAM2, TOM1L1, TOP6BL, TOX3, TPI1, TPST1, TRAF3IP2, TRAM2, TRDMT1, TRERF1, TRIM24, TRIM47, TRIM9, TRIQK, TRPC1, TSC22D1, TSEN2, TSPAN12, TSPAN5, TSPAN9, TTC21A, TTC39B, TTC39C, TTC8, TUBA1A, TUBA1C, TUBB2B, TULP3, TVP23A, TYW1, TYW1B, UBC, UBE2E1, UBE2G2, UBE2H, UBXN2A, UCHL1, ULK4, UNC13B, UPP2, USP45, USP49, VAMP7, VAT1L, VAV2, VCL, VEGFA, VEPH1, VGLL4, VIM, VIPR2, VKORC1L1, VPS13A, VWA3B, VXN, WARS1, WARS2, WDPCP, WDR19, WDR35, WDR45, WDR47, WIPF2, WLS, WNK3, WTAP, WWTR1, XPOT, XRRA1, XYLB, YBX3, YEATS2, ZBED3, ZBTB7C, ZC2HC1A, ZC3H8, ZC3HC1, ZCRB1, ZDHHC15, ZDHHC21, ZDHHC9, ZEB1, ZFHX2, ZFHX4, ZFP90, ZFPM2, ZFYVE28, ZHX3, ZIC1, ZNF138, ZNF208, ZNF213, ZNF235, ZNF248, ZNF25, ZNF254, ZNF334, ZNF345, ZNF429, ZNF438, ZNF439, ZNF441, ZNF654, ZNF665, ZNF680, ZNF708, ZNF717, ZNF718, ZNF721, ZNF730, ZNF789, ZNF790, ZNF804B, ZNF827, ZNF862, ZNF883, ZNF91, ZSWIM5
Column: mmc3.xlsx-markers_in_paired_data-Unnamed_4

Genes (1524): A2M, AAK1, ABCA1, ABCC4, ABCG1, ABHD11, ABHD12, ABHD3, ABI1, ABI3, ABR, ACAP2, ACER3, ACOT9, ACSL1, ACSL4, ACSM5, ACTB, ACTR2, ACTR3, ADA2, ADAM10, ADAM17, ADAM28, ADAM9, ADAMTS10, ADAMTS17, ADAMTSL2, ADAP2, ADCY7, ADGRE2, ADGRG1, ADGRG6, ADPGK, AFF1, AFG2A, AFTPH, AGO4, AGPS, AIDA, AIG1, AKAP10, AKAP13, AKAP17A, AKIRIN2, AKNA, AKR1A1, AKR1B1, ALG13, ALOX15B, ALOX5, ALOX5AP, ALPK1, AMPD3, ANKMY1, ANKRD11, ANKRD22, ANKRD44, ANKS1A, ANOS1, ANXA11, ANXA4, ANXA5, AOAH, AP1B1, AP2A2, AP3B1, APAF1, APBA1, APBB1IP, APLP2, APMAP, APOC1, APOE, APPL2, ARAP1, ARF1, ARFIP1, ARHGAP12, ARHGAP15, ARHGAP18, ARHGAP20, ARHGAP22, ARHGAP24, ARHGAP25, ARHGAP26, ARHGAP27, ARHGAP30, ARHGAP4, ARHGAP45, ARHGAP6, ARHGAP9, ARHGDIB, ARHGEF1, ARHGEF6, ARID1A, ARID3A, ARID5A, ARL15, ARL5A, ARL8B, ARMH3, ARPC2, ARPC3, ARPC5, ARRB1, ARRB2, ARRDC1, ARRDC2, ARRDC3, ARRDC5, ARSB, ARSG, ASAH1, ATAD2, ATF4, ATF6, ATF7IP2, ATG16L2, ATG5, ATG7, ATM, ATP10D, ATP11A, ATP11C, ATP13A3, ATP1B3, ATP2B1, ATP2C1, ATP6AP1, ATP6V0B, ATP6V0E1, ATP6V1B2, ATP6V1C1, ATP8B4, ATRN, ATRX, ATXN7L1, AXL, AZIN2, B2M, B3GNT5, B4GALT1, BACH1, BANP, BASP1, BAX, BAZ1A, BCAR3, BCAT1, BCL2, BHLHE41, BICD2, BIN1, BIN2, BLNK, BLTP3B, BMP2K, BNC2, BNIP2, BRD4, BROX, BTAF1, BTBD1, BTBD7, BTG2, BTK, C12orf75, C1QA, C1QB, C1QC, C1orf162, C3, C3AR1, C5AR1, C6orf62, C9orf72, CAB39, CACNA1D, CACUL1, CAMK1D, CAMKK1, CAP1, CAPZA1, CAPZA2, CAPZB, CARD11, CARD8, CARMIL1, CASP10, CASP8, CASS4, CAST, CBL, CCDC125, CCDC18, CCDC40, CCDC88B, CCDC91, CCL3, CCL3L1, CCL4, CCL4L2, CCM2, CCND3, CCNI, CCNL1, CCNY, CD14, CD163, CD163L1, CD164, CD226, CD276, CD2AP, CD300A, CD37, CD4, CD53, CD55, CD58, CD74, CD81, CD83, CD84, CD86, CD99, CDC42, CDC42SE1, CDC42SE2, CDCP1, CDH23, CDIN1, CDK6, CDV3, CEACAM21, CEBPB, CEBPD, CELF1, CELF2, CEMIP2, CEP170, CEP350, CEPT1, CFLAR, CH25H, CHD1, CHEK2, CHKA, CHMP4B, CHST11, CHST15, CHSY1, CHSY3, CIITA, CLEC2D, CLEC7A, CLTC, CLYBL, CMIP, CMKLR1, CMTM6, CMTM7, CNBP, CNDP2, CNPY3, CNTLN, CNTRL, COLGALT1, COMMD10, COP1, CORO1A, COTL1, CPEB3, CPED1, CPM, CPPED1, CPQ, CPVL, CREB1, CREBL2, CREBRF, CREG1, CREM, CRK, CSF1R, CSF2RA, CSF3R, CSGALNACT1, CSK, CSNK1D, CSNK1G2, CTBP2, CTBS, CTDSP1, CTNNB1, CTSB, CTSC, CTSH, CTSS, CTSZ, CTTNBP2, CTTNBP2NL, CX3CR1, CXCR4, CYBA, CYBC1, CYBRD1, CYFIP1, CYRIA, CYRIB, CYTH1, CYTH3, CYTH4, DAGLB, DAP, DCAF6, DCP2, DCTN4, DDB2, DDI2, DDIT4, DDX21, DDX3X, DDX5, DDX60L, DEF6, DEK, DELE1, DENND3, DENND4A, DENND4B, DENND4C, DENND6A, DEPTOR, DERA, DGKA, DHRS3, DHX34, DIAPH2, DIP2A, DIP2B, DISC1, DLEU7, DNAJB6, DNAJC13, DNAJC15, DNAJC3, DNAJC5, DNM2, DNMT3A, DOCK11, DOCK2, DOCK4, DOCK5, DOCK8, DOP1B, DPEP2, DPP7, DPYD, DRAM2, DTNB, DTNBP1, DTX2, DUSP1, DUSP22, E2F3, EAF2, EBI3, ECHDC2, EDA, EED, EEIG2, EGR1, EGR2, EGR3, EHBP1L1, EHD4, EIF1, EIF3A, EIF4A2, EIF5, ELF1, ELK3, ELL, ELL2, ELMO1, EMB, EML4, ENG, ENGASE, ENO4, ENOX2, ENTPD1, EPB41, EPB41L2, EPB41L3, EPHB2, EPN1, EPS15, EPS8, EPSTI1, ERCC1, ERGIC1, ERICH1, ERMAP, ERP44, ESR1, ETF1, ETNK1, ETS2, ETV5, ETV6, EVI5, EVL, F13A1, FAM111A, FAM114A1, FAM120A, FAM135A, FAM13A, FAM149A, FAM177B, FAM20A, FAM20C, FAM78A, FAR2, FBXO11, FBXW11, FBXW7, FCER1G, FCGBP, FCGR1A, FCGR2A, FCGRT, FCHO2, FCHSD2, FER, FERMT3, FES, FEZ2, FGD2, FGD3, FGD4, FGGY, FGR, FHIT, FHOD1, FILIP1L, FIRRM, FKBP15, FKBP5, FLI1, FLOT1, FLVCR2, FMN1, FMNL1, FMNL2, FMNL3, FNDC3A, FNDC3B, FNIP2, FOLR2, FOS, FOXN3, FOXO3, FOXP1, FOXP2, FPR1, FPR3, FRMD4A, FRMD4B, FTH1, FTL, FYB1, FYRD1, GAA, GAB2, GAB3, GABPB1, GADD45B, GAK, GALM, GALNT10, GALNT2, GAPVD1, GAREM1, GARNL3, GAS6, GASK1B, GATAD2A, GBP2, GCA, GCC2, GCNT2, GDI2, GGA2, GGA3, GGNBP2, GIMAP8, GIT2, GK, GLB1, GLDN, GLIPR1, GLS, GLUL, GMFG, GMIP, GNA13, GNAI2, GNAI3, GNAQ, GNB1, GNB4, GNG7, GNS, GPATCH2L, GPBP1L1, GPCPD1, GPD2, GPR183, GPR34, GPRIN3, GRAMD1A, GRB2, GRK2, GRK3, GRK5, GRN, GSAP, GSDMD, GSN, GTF2B, GYPC, H2BC18, H3-3A, HAVCR2, HCK, HCLS1, HDAC9, HEATR3, HEATR5B, HECA, HECTD2, HELZ, HERC3, HERPUD1, HEXB, HIF1A, HIPK3, HIVEP3, HK1, HK2, HLA-A, HLA-B, HLA-C, HLA-DMB, HLA-DPA1, HLA-DPB1, HLA-DQA1, HLA-DQB1, HLA-DRA, HLA-DRB1, HLA-DRB5, HLA-E, HLA-F, HNMT, HNRNPC, HNRNPF, HNRNPH1, HNRNPUL1, HPCAL1, HPS1, HPS3, HRH2, HS3ST4, HSD17B11, HSPBAP1, HYCC1, ICA1, ID2, IER2, IER3, IFFO1, IFI16, IFI44, IFI44L, IFNGR1, IFNGR2, IFNLR1, IGF1, IGSF21, IKBIP, IKBKB, IKZF1, IL10RA, IL13RA1, IL17RA, IL18, IL1RAP, IL4R, IL6R, IL6ST, INKA2, INPP4A, INPP5D, INTS10, IPCEF1, IQGAP2, IQSEC2, IRAG2, IRAK1, IRAK2, IRAK3, IRAK4, IRF2, IRF3, IRF5, IRF8, IRS2, ITGA9, ITGAM, ITGAX, ITGB2, ITGB5, ITM2B, ITPR1, ITPR2, ITPRIP, ITSN1, ITSN2, JADE2, JAK1, JAK2, JAK3, JAZF1, JDP2, JUN, JUNB, KAT6A, KBTBD12, KCMF1, KCNC3, KCNIP1, KCNK13, KCNMA1, KCNMB1, KCNQ1, KCNQ3, KCTD12, KDM2A, KDM4C, KHDRBS3, KIAA0513, KIF13B, KIF16B, KIF20B, KLF3, KLF6, KLF7, KLHL18, KLHL2, KLHL5, KLHL6, KLHL8, KMT5A, KNTC1, KPNA4, KRAS, KYNU, L3MBTL4, LACTB, LAIR1, LAP3, LAPTM5, LARP4B, LASP1, LAT2, LCOR, LCP1, LCP2, LDLRAD4, LGALS8, LGALS9, LGMN, LHFPL2, LILRB1, LILRB4, LIMD1, LIMK2, LIMS1, LITAF, LOXL3, LPAR1, LPAR5, LPAR6, LPCAT1, LPCAT2, LPIN2, LPP, LPXN, LRCH1, LRMDA, LRRC69, LRRFIP1, LRRK1, LRRK2, LST1, LTBR, LTC4S, LUZP1, LY86, LY96, LYN, LYPLA1, LYVE1, M6PR, MACROH2A1, MAD1L1, MAF, MAFB, MAGT1, MALT1, MAML3, MAN1A1, MAN1C1, MAN2A1, MAN2B1, MANBA, MAP2K1, MAP3K1, MAP3K11, MAP3K2, MAP3K20, MAP3K3, MAP3K5, MAP3K8, MAPKAP1, MAPKAPK2, MARK2, MAST3, MBD2, MBD4, MBD6, MBNL1, MBNL3, MCF2L, MCL1, MCM9, MCTP1, MCUB, MDM2, ME2, MED13L, MEF2A, MEF2C, MERTK, MFSD1, MFSD12, MGAT1, MGAT4A, MGAT5, MGME1, MGMT, MGST2, MICAL1, MIDEAS, MILR1, MIOS, MIS18BP1, MITF, MKNK1, MLLT10, MLX, MLXIP, MLXIPL, MMD, MMP24OS, MNDA, MOB1A, MOB1B, MOB3A, MPP1, MPZL1, MR1, MRC1, MRC2, MRTFA, MS4A4A, MS4A4E, MS4A6A, MSL3, MSN, MSR1, MTHFD1L, MTHFR, MTMR10, MTMR14, MTSS1, MTUS1, MVB12B, MX1, MX2, MXD4, MYCBP2, MYH9, MYLIP, MYO15B, MYO1E, MYO1F, MYO7A, MYO9B, MYOF, NAA20, NABP1, NAGK, NAIP, NAMPT, NCEH1, NCF1, NCF4, NCK1, NCK2, NCKAP1L, NCOA3, NCOA4, NCOR2, NEDD4L, NEDD9, NEK6, NEMP1, NFATC1, NFATC2, NFATC3, NFE2L2, NFIC, NFKBIA, NFKBID, NFKBIZ, NHSL1, NIBAN1, NIPA2, NIPAL3, NIPBL, NLK, NLRP1, NLRP3, NOD1, NOL4L, NPC1, NPL, NR1H2, NR4A1, NR4A2, NR4A3, NRIP1, NRP1, NSD1, NSF, NSL1, NT5C2, NUAK1, NUDT16, NUDT3, NUFIP2, NUMB, NUP98, OGFRL1, OLFML2B, OLR1, ORMDL1, OS9, OSBPL1A, OSBPL3, OSTF1, OTUD1, OTULIN, OTULINL, OXR1, P2RX4, P2RY12, P2RY8, P3H2, PABIR2, PABPC1, PABPC4, PACS1, PACSIN2, PADI2, PAG1, PAK1, PAK2, PALD1, PAN3, PANX1, PAPOLG, PAQR3, PARP10, PARP14, PARP4, PARP8, PARP9, PARVB, PARVG, PBX3, PCED1B, PCNX2, PDE3B, PDGFB, PDGFC, PDK1, PDK3, PDK4, PDS5A, PDXK, PECAM1, PELI1, PER1, PFKFB3, PGCKA1, PGGHG, PGK1, PGM5, PHACTR2, PHC2, PHF11, PHF20, PHKA2, PIAS1, PIAS2, PICALM, PIEZO1, PIK3AP1, PIK3CD, PIK3IP1, PIK3R5, PIK3R6, PIKFYVE, PILRA, PIP4K2A, PIP5K1B, PKD2, PKN2, PLA2G15, PLA2G4A, PLA2G7, PLAG1, PLAGL1, PLB1, PLCB2, PLCG2, PLCL1, PLCL2, PLD1, PLD2, PLEK, PLEKHA2, PLEKHB2, PLEKHG5, PLEKHM2, PLEKHO1, PLIN2, PLK3, PLSCR1, PLTP, PLXDC2, PLXNB2, PLXND1, PMEPA1, PML, PMS1, PNRC1, POLR1D, POMP, POU2F2, PPARD, PPARG, PPARGC1B, PPFIBP2, PPM1F, PPP6R2, PPT1, PRAM1, PRDM1, PRDM11, PRDM2, PRELID2, PREX1, PRIM2, PRKAB1, PRKAG2, PRKCB, PRKCD, PRKCH, PRKD3, PRMT2, PRPF38B, PRR5, PRRC2B, PSMA1, PSME4, PSTPIP2, PTAFR, PTBP3, PTDSS1, PTEN, PTGES3, PTGS1, PTK2B, PTMA, PTPN1, PTPN18, PTPN2, PTPN6, PTPN9, PTPRC, PTPRE, PTPRJ, PUM2, PYGL, QSOX1, R3HCC1L, RAB10, RAB12, RAB1A, RAB20, RAB31, RAB39A, RAB3GAP1, RAB7A, RAB8B, RABEP1, RAC1, RAD51B, RALGAPA2, RALY, RANBP2, RANBP9, RAP1A, RAP1B, RAP1GAP2, RAPGEF1, RAPH1, RASA1, RASA3, RASAL2, RASAL3, RASGEF1C, RASGRP3, RASSF1, RASSF2, RASSF3, RASSF8, RB1, RBM47, RBMS1, RBPJ, RCBTB2, RCC2, RCN3, RCOR1, RCSD1, RECK, RECQL, REL, RELCH, RELL1, RESF1, REX1BD, RFWD3, RGL1, RGL3, RGS1, RGS10, RGS18, RGS19, RHBDF2, RHEB, RHOA, RHOH, RHOQ, RHOT1, RIC1, RILPL2, RIN2, RIN3, RIPK1, RNASEH2B, RNF111, RNF125, RNF13, RNF135, RNF138, RNF144B, RNF145, RNF149, RNF166, RNF19B, RNF213, RNF216, RNF217, RNFT1, RNLS, RNPEP, ROCK1, RP2, RPA2, RPL41, RPS6KA1, RPS6KA2, RPS6KA3, RRBP1, RREB1, RSRC1, RTF2, RTTN, RUBCNL, RUNX1, RUNX2, RYR1, S100Z, SAMD9L, SAMHD1, SAMSN1, SAP25, SAP30, SARAF, SAT1, SBF2, SCAF11, SCAMP2, SCARB1, SCIMP, SCIN, SCLT1, SCML1, SCPEP1, SDCBP, SDCCAG8, SDK1, SEC14L1, SEC24B, SEC24D, SEL1L, SEMA4D, SERPINB1, SERPINB6, SERPINB9, SERTAD2, SESN1, SESN3, SETD3, SETX, SF3B1, SFMBT2, SFT2D2, SGK1, SGPP1, SH2B3, SH3BGRL, SH3BP5, SH3GL1, SH3KBP1, SH3RF3, SH3TC1, SHMT1, SHOC2, SHTN1, SIAH2, SIGLEC10, SIGLEC8, SIGLEC9, SIMC1, SINHCAF, SIPA1, SIPA1L1, SIPA1L2, SIRAL2, SIRPA, SIRPB2, SIRT1, SKAP2, SKI, SKIL, SLA, SLC11A1, SLC11A2, SLC15A4, SLC16A10, SLC16A3, SLC18B1, SLC1A3, SLC22A23, SLC25A37, SLC29A3, SLC2A3, SLC2A5, SLC2A9, SLC35G2, SLC36A1, SLC37A2, SLC38A2, SLC38A9, SLC43A2, SLC44A2, SLC46A3, SLC49A4, SLC4A7, SLC71A2, SLC7A5, SLC7A6, SLC7A7, SLC7A8, SLC8A1, SLC8B1, SLC9A9, SLCO2B1, SMAD2, SMAP2, SMARCA2, SMC4, SMCO4, SMIM35, SMS, SMURF1, SMURF2, SMYD4, SNAP23, SNCA, SNX13, SNX18, SNX2, SNX24, SNX27, SNX29, SNX30, SNX5, SNX6, SNX8, SNX9, SOAT1, SOCS6, SON, SORL1, SP100, SP110, SP140, SP140L, SP3, SPATA20, SPATS2L, SPG11, SPI1, SPIDR, SPNS2, SPOPL, SPP1, SPRED1, SPRED2, SPTLC2, SPTLC3, SRGAP1, SRGAP2, SRGAP2B, SRGAP2C, SRGN, SRRM2, SRSF7, SSH1, SSH2, ST3GAL1, ST6GAL1, ST6GALNAC3, ST8SIA4, STAB1, STAG1, STAG2, STAMBPL1, STARD13, STAT3, STAT5A, STAT6, STEAP1B, STIM1, STK10, STK17A, STK24, STK32B, STK4, STOM, STX12, STX4, STX6, STX7, SUCLG2, SUFU, SUSD6, SWAP70, SYAP1, SYK, SYNDIG1, SYNJ1, SYNRG, SYT6, SYTL3, TAB2, TAL1, TAMALIN, TANGO2, TANK, TASL, TATDN3, TBC1D1, TBC1D12, TBC1D14, TBC1D15, TBC1D16, TBC1D22A, TBC1D2B, TBC1D4, TBC1D9, TBL1XR1, TBXAS1, TCIRG1, TDRD7, TENT2, TEP1, TET2, TET3, TEX14, TFEC, TFRC, TG, TGFB1, TGFBR1, TGFBR2, TGFBRAP1, THEMIS2, TIGAR, TIMP2, TLN1, TLN2, TLR1, TLR2, TLR5, TM6SF1, TM9SF2, TM9SF3, TMC6, TMC8, TMCC1, TMCC3, TMCO4, TMEM106A, TMEM117, TMEM131L, TMEM156, TMEM163, TMEM243, TMEM255B, TMEM268, TMEM51, TMEM65, TMIGD3, TMLHE, TMOD3, TMPO, TMSB10, TMSB4X, TNFAIP2, TNFAIP3, TNFAIP8, TNFRSF10B, TNFRSF10D, TNFRSF11A, TNFRSF14, TNFRSF1A, TNFRSF1B, TNFRSF25, TNFSF13B, TNPO1, TNRC18, TNS3, TOM1, TOP1, TPD52, TPK1, TPM3, TPM4, TPP1, TPRG1, TPT1, TRA2B, TRAF3, TRAF3IP3, TRAF5, TRANK1, TRAPPC10, TRAPPC9, TRIM14, TRIM22, TRIM27, TRIM38, TRIM5, TRIM56, TRIP12, TRIP4, TRMT1, TRPM2, TSC22D2, TSC22D3, TSPAN14, TTC38, TTC7A, TTF2, TTYH3, TUBA1B, TUT7, TYMP, TYROBP, UBA7, UBAC1, UBAC2, UBASH3B, UBC, UBE2D2, UBE2D3, UBE2E2, UBE2K, UBL3, UBXN2B, UGCG, UGP2, ULK2, ULK4, UNC5B, UNC93B1, UPF1, USF2, USP12, USP15, USP24, USP25, USP4, USP53, USP6NL, USP9X, UTRN, UVRAG, VAPA, VASH1, VAV1, VAV3, VMP1, VOPP1, VPS26A, VPS29, VPS37B, VPS39, VRK2, VSIG4, VSIR, VTI1A, WAPL, WAS, WASF2, WASHC4, WBP1L, WBP2NL, WDFY2, WDFY4, WDR1, WDR37, WDR70, WDR81, WDR91, WIPF1, WIPI1, WIPI2, WNT2B, WNT5A, WWC2, WWP2, XAF1, YAF2, YPEL2, YPEL5, YTHDC2, YWHAZ, ZBTB46, ZC3H12D, ZC3HAV1, ZCCHC2, ZDHHC14, ZDHHC7, ZEB2, ZFAND3, ZFAND6, ZFC3H1, ZFHX3, ZFP36, ZFP36L1, ZFP36L2, ZFX, ZMAT3, ZNF106, ZNF124, ZNF189, ZNF217, ZNF263, ZNF267, ZNF331, ZNF33A, ZNF562, ZNF609, ZNF611, ZNF618, ZNF710, ZNF846, ZNG1A, ZNG1E, ZNG1F, ZNRF2
Column: mmc3.xlsx-markers_in_paired_data-Unnamed_5

Genes (311): ABCA7, ACADVL, ACAP3, ADAMTSL2, ADARB2, ADGRV1, AHNAK, AKAP8L, ALDH1L1, AMH, ANKRD24, ANKRD30BL, ANKRD36C, ANKZF1, AP1G2, ARFGAP1, ARFRP1, ARGLU1, ARHGAP39, ARL17B, ARPP21, ASIC3, ATOH8, ATP13A4, ATP9A, B4GALNT4, BCAN, BCAT2, BCOR, BPTF, BRSK1, C19orf18, C1QTNF4, CACNA2D3, CALCB, CALN1, CAPS, CASKIN1, CASZ1, CATSPERZ, CCDC200, CCDC57, CCDC88A, CCN1, CCNL2, CD38, CDHR1, CDK5RAP3, CDK9, CIRBP, CIT, CLK1, COL16A1, COL19A1, COL20A1, COL23A1, COL27A1, COL7A1, COL9A1, COQ4, CPLANE1, CPT1C, CRISPLD2, CSDC2, CSGALNACT1, CSMD1, CSPG4, CUL9, CYP4F12, D2HGDH, DAPK3, DCAF8, DGCR8, DGKG, DISP3, DLGAP1, DLGAP2, DMAP1, DNAJC4, DOT1L, DPP10, DPP6, DPP7, DSCAM, DST, EBF4, EEF1D, EGR1, EHBP1L1, EIF3G, EME2, EML3, EPHB1, ETNPPL, EXD3, FAAP100, FAM193B, FGF17, FGFR3, FKBP8, FOS, FOSB, FRY, GABBR1, GABBR2, GADD45G, GAK, GALNT9, GIGYF1, GLCCI1, GLUL, GOLGA8A, GOLGB1, GPS1, GPX4, GRIA2, GRIA3, GRIN1, GRIPAP1, HAGHL, HARS1, HDAC10, HDAC4, HEPH, HERC2, HES4, HEXD, HMGB1, HPSE2, HYI, ID4, IDH3G, IGFN1, IL11RA, INF2, INO80D, INPPL1, INTS1, JUN, KAT2A, KAZN, KCNQ5, KIF1B, KIFC2, KSR2, LAMB2, LAS1L, LCAT, LENG8, LIFR, LINGO1, LMNTD1, LPAR2, LRRC24, LRRC45, LTBP3, LUC7L, LUC7L3, MACF1, MAGI3, MAMDC4, MAN2C1, MAPK10, MAPK11, MAPK8IP3, MATCAP1, MBD3, MCF2L2, MCRIP1, MDM4, MEGF11, METTL26, MIB1, MIB2, MICAL1, MIIP, MLST8, MMP28, MST1, MTX1, MVD, MYT1, NASP, NAV2, NCAM1, NCAPH2, NDRG2, NDUFV1, NES, NEU4, NKTR, NRCAM, NRG3, NSMF, NT5DC3, OBSL1, OPCML, OPHN1, P2RY11, PABPC4, PCBP4, PCED1A, PDIA2, PDZD4, PER1, PER3, PGGHG, PIGQ, PLEC, PLXNB1, PNISR, PNPLA6, PNPLA7, PPP1R12C, PPP2R3B, PRRC2C, PTOV1, PTPRT, QRICH2, QTRT1, RANGAP1, RAPGEF3, RASGEF1B, RASSF4, RBM10, RBM25, RBM39, RBM5, RBM6, RCN3, REEP2, RGS11, RGS12, RGS9, RHBDL3, RHPN1, RIPOR2, RNF150, RPS6KB2, RTP5, RUNDC3A, RYR1, SAFB2, SCAPER, SCN1A, SCNN1D, SELENOO, SEMA5B, SEZ6L, SF3B1, SGSM2, SHC2, SIN3B, SLC14A1, SLC25A18, SLC25A29, SLC26A3, SMOC1, SNAPC4, SNRNP70, SNX22, SON, SOX8, SPARCL1, SPG7, SPOCK1, SPPL2B, SRRM2, SRSF11, STAB1, SUPT5H, TAF1C, TAFA5, TBC1D17, TBKBP1, TCERG1, TCERG1L, TCF25, TECR, TIMM23B, TMEM175, TMEM259, TNK2, TNR, TNXB, TPM1, TRAPPC12, TRIO, TRMT1, TRO, TSC2, TSHZ2, TSPYL2, TTC3, UBA7, UBE2G2, VARS2, VCAN, WASHC1, WDR13, WDR6, YJEFN3, ZMAT1, ZMIZ2, ZNF205, ZNF316, ZNF444, ZNF780B, ZNF783, ZNHIT1, ZSWIM6
Column: mmc3.xlsx-markers_in_paired_data-Unnamed_6

Paper: PMC10694621 (part 5 of 8)
